Paper: PMC6234307
Gene lists read by software from the paper's tables and supplementary files (Rummagene). Names were converted to human gene symbols, whatever the organism studied; row order is not kept.

Column: JBS-35-71600.nxml--mRNA_Target
Caption: sequences accessed through GenBank, and were checked for specificity using the Nucleotide-Nucleotide Blast search (**Table 1**)  Target genes and sequence of primersRPLP0MSTNFSTFSTL3GASP-1ACTRIIBSMAD-7FOXO-3a
Genes (5): ACVR2B, FST, FSTL3, MSTN, RPLP0
